Gene lists read by software from the paper's tables and supplementary files (Rummagene). Names were converted to human gene symbols, whatever the organism studied; row order is not kept.

Genes (10): MT-CO3 NUCLEOLIN RPL10A RPL18 RPL27A RPL8 RPLP0 RPS11 RPS12 RPS20
Column: 12864_2025_12370_MOESM1_ESM.pdf-2-Human_homologous_gene_s

Paper: PMC12771713
